Paper: PMC6158095
Source: Rummagene, which extracts columns of genes from supplementary tables. Genes are given as human symbols even where the study used another organism, and not in the table's order.

Column: mmc1.docx-1-Cytokines; mmc1.docx-2-Cytokines
Caption: Multimedia component 1
Genes (13): IL10, IL4, IL2, CCL2, IL17A, CCL5, CALCA, IL6, IL3, IL9, IL13, TNF, IL5
